Paper: PMC4081355
Source: Rummagene, which extracts columns of genes from supplementary tables. Genes are given as human symbols even where the study used another organism, and not in the table's order.

Column: ol-08-02-0693.pdf-1-Table_I_Continued
Genes (18): TNFSF14 RHOA RIPK1 CD27 TNFRSF10A TICAM1 TRIM13 TNFRSF1A RAF1 TMED4 PPM1A TBK1 REL TICAM2 SLC20A1 STAT1 TRADD TNFSF10
